Source: Rummagene, which extracts columns of genes from supplementary tables. Genes are given as human symbols even where the study used another organism, and not in the table's order.

Genes (8): GAPDH, MMP9, FPR1, IGF2R, AQP9, IRAK3, SELL, STAT3
Column: Table_3.docx-0-Gene
Caption: PCR amplification, respectively. The PCR primer sequences applied in the experiment are shown in **Table S3**  Click here for additional data file

Paper: PMC10169595
